Gene lists read by software from the paper's tables and supplementary files (Rummagene). Names were converted to human gene symbols, whatever the organism studied; row order is not kept.

Genes (10): PINK1 NEFH ALS2 C9orf72 FUS NR4A2 PARK7 SOD1 TARDBP HTT
Column: fmolb-02-00054.nxml--Genetic_diagnostic_markers

Paper: PMC4585189
